Paper: PMC6403402
Gene lists read by software from the paper's tables and supplementary files (Rummagene). Names were converted to human gene symbols, whatever the organism studied; row order is not kept.

Column: 41598_2019_Article_40210.nxml--Ref_Sequence
Caption: transcripts with consistent P or A monogenomic transcriptional contribution in all four libraries (Table **5**)  Transcripts with consistent P and consistent A monogenomic transcriptional contribution regardless of sample type and ploidy levelNP_001187754.1GCDHABCD3HNRNPA0NP_571384.1FTH1SLC25A3TIMM8ARPL15RPS13RPL17
Genes (9): ABCD3, FTH1, GCDH, HNRNPA0, RPL15, RPL17, RPS13, SLC25A3, TIMM8A
